Gene lists read by software from the paper's tables and supplementary files (Rummagene). Names were converted to human gene symbols, whatever the organism studied; row order is not kept.

Genes (922): PAFAH1B1, PITX2, CCL1, SMC5, STXBP3, PLA2G2D, ADIG, MAG, NUTF2, NCK1, CDH13, LARGE1, RAC2, LRRK2, KDR, MMP21, HERC2, GRIN3A, FAS, HTR1B, HAX1, PDGFB, GBF1, CTNNA2, ELF4, PRSS2, NSMCE4A, SIDT1, SH3KBP1, WNT2, SUPT16H, YEATS2, PRDM9, ABI2, MAP4K1, PGAP2, P2RX2, KCNE1, PRKDC, RNF41, MRC1, PTP4A2, DBNL, TF, ADAT2, FOXG1, PPP4R3B, ATP2A2, CA9, SLC4A2, NKX3-1, CD36, SF3B2, SHC1, CORO1A, PSMA3, F5, GSN, TMEM259, GABRR3, DNAAF1, JKAMP, HCFC1, NDUFAB1, CD8A, CNIH2, TCF7L2, CCNL2, NUAK2, ALDOB, KCNJ16, FFAR4, PITX3, HAP1, MAX, PKD1, CRY2, PINK1, UBR2, ANGPT1, AFG3L2, PTH1R, CLU, MOV10L1, NCKAP1L, ERBIN, MPHOSPH8, CALCA, P2RX3, MMD, KDM3A, WFDC10A, ATF7, PTP4A1, XCR1, HOXD9, NAP1L2, THUMPD1, CENPU, TRPC1, KIF20B, MYO1B, PRKACG, EXPH5, CYP2C19, DZIP3, FST, ACAD11, EDN1, NPPB, FER1L5, TNFRSF12A, LAT2, NFRKB, CALCRL, ACVR1, H3C3, OPRM1, ACSL4, NRG1, AP1M2, MEN1, IST1, FLVCR1, CCL5, ATG4B, NDUFA2, ZNF304, CC2D1A, CACNG2, LMOD2, SPAG6, SH2B1, BAG3, S100A7, KRTAP12-2, AXIN2, HP, REM2, GCM1, CD55, SMC3, H2AC21, TWSG1, EFNA4, SDF4, AAMP, MAP7D3, ABL1, BCL2L1, FOXE3, NR2E3, CTSK, GNAO1, NEK8, HBZ, ARPC1B, CHRNB3, CDC42EP3, SCOC, FURIN, OR2T35, PRDM2, CLDN22, CIB1, CNOT9, AKR1C4, PCSK2, PTGES, GDF3, OMD, HOOK2, ACTN3, LEP, ABCB8, DUSP9, CSF3, PFAS, WASL, AKR1C2, HEY2, MDH2, HNRNPA1L2, CHRNA3, PIP4K2B, SEMA5B, LRP8, S100B, HBEGF, CTNNB1, FZD8, KRT19, HRAS, DCC, HAUS7, NRCAM, DAB2IP, ISLR2, IRS1, HTRA1, AKAP5, FOSB, CACNA1B, HAT1, UGT1A4, ACADVL, AAMDC, PCYOX1, MAGED1, TTPA, VAMP3, ADRA1D, MAP3K6, GNG13, VTN, SLC37A4, PRKCB, EXOSC3, NDST1, COG3, RPLP1, SYT7, PSMD5, ETS1, APC, CDK2AP1, HDAC1, MYO6, NDUFB10, KANK1, SEC13, DEFA4, OR2A4, SYNDIG1, CDSN, OSBPL7, H2BC9, CALM3, CCNF, SRP14, IL2RA, KCNA7, ZNF280B, CD2AP, SLC25A3, TUT1, OR5AP2, GOLPH3L, SHMT1, NUDC, NPAP1, LAMC2, KDM1A, BMP2K, PSMB3, POLR3F, MRPL34, HLA-DPA1, NOG, LCP1, PTPRC, EMP2, PTPRCAP, CUL3, CHGA, INS, PFN1, ZNF280C, OVOL2, TAOK1, GATA1, PTK2, MGST2, ITM2C, ACVRL1, CDK5RAP1, CCL14, GOSR2, NECTIN1, FEZF2, PXYLP1, FGF1, NCS1, LUM, RXRA, CCNB3, ICOSLG, CA2, ABCC9, BSG, KCNIP1, PTK2B, TRIM32, RHOD, H4C13, PIGO, DMTN, NR1D1, FBXL15, PLXNB3, MYO10, SPIRE1, PCDH1, GMPS, KIF5C, GUSB, P2RY2, C1S, PLEKHG4, CXCL8, RHOA, KIF2A, RAB36, TAL1, NCOA3, ATP7B, GNG10, HMHB1, S100A12, KDM6A, MEGF8, CCNT2, CD74, GALP, CCSAP, DUSP6, F2R, FABP1, CLDN10, FGF20, C5AR1, BHMT, OR4A16, CDHR2, TRIAP1, MMGT1, GPR68, PKD1L1, COL4A2, UQCRH, NDUFS3, PSMF1, PRKACA, PTCD2, SMC1A, DERL3, MCCC1, MTMR2, GPR37, SERP1, TPGS1, NDUFAF4, RSPO3, MRPS17, ID2, SUPT3H, KCNAB1, ERCC4, ABCG4, KIF5A, YBX3, CA4, GPHN, TPT1, APCS, CHIA, LFNG, SOX9, CBS, DNAJB2, ADRA1A, ISL1, KMT2C, NTRK2, ADAM8, LIMK1, PLAAT3, DPAGT1, SNCA, MIEF2, RFC5, MYH10, EFNA5, CXADR, RIMS1, ARFGEF2, ARF4, TNFSF18, F2, HSPA5, DIO3, CD226, XCL1, FCN2, SGK1, LALBA, NUMA1, PSMA5, PEAR1, JAK3, ACACA, LAMP1, NKAP, VGF, BAMBI, UBA52, PDGFRA, CSF1R, NUP153, GHRHR, KIF1B, BMP4, BASP1, HRG, SETX, MECP2, HADH, CYP4A11, PIK3R6, INTS13, FGF23, ALMS1, VLDLR, POLR2G, RASA3, TNFRSF14, SLC9A1, MITF, TNFAIP8, ARNT, VPS25, SH3GLB1, PPID, KCNQ1, IFNW1, SYT5, NR1H4, SEMA5A, FGF7, WBP4, DRD3, LIF, AIFM1, TDRD9, EXOC4, OR8G3, GCLM, VAMP2, RASGRF2, CNGB1, F2RL2, CRAT, LSG1, SFN, AXIN1, VPS26B, GTF2H5, RPL13, MPC2, SCX, POLE, PPP1R1C, GFRA2, BECN2, SRGN, CENPF, LGALS9, ACTC1, RAB38, DUOX1, SPTLC1, THBS4, PRPF6, OXTR, RAD51C, POLR3B, CAMK1, TFAP2B, BPNT2, RFX4, ACSM3, BLOC1S5, TMBIM1, RASAL2, APOH, RPL37A, UNC13A, PPP1R9A, CXCL12, GPR132, HPR, OR4D11, CDKN2C, KIAA0319, EIF4E, RIPK3, ODF2, SPTA1, TP53, IL1B, FOXA1, GABRA3, POU3F3, FGFR2, DLG4, P2RX1, PRKCQ, CKMT1B, KNDC1, XRCC6, NOXO1, RFNG, BID, PTPRZ1, SLC7A10, RPS27, IL6, GRB14, ABCF1, HIF1A, KRAS, TRIB1, DYNLL2, MRPL54, FLNA, LIG4, SHH, UBE2H, P4HA1, TPTE2, FUT8, FASTKD5, PSMC1, STS, DDX21, FGF12, GUCY2F, ATL2, TPO, CSNK1A1L, SYCE2, AIF1, ZNF268, TLR7, KCNS2, BCL9, DUT, MUC20, KRTAP11-1, TRIM28, PLA2R1, HTT, PTGS1, MAD2L1, MAP1S, CAMK2D, CASP8, CCT8, SOD1, GLE1, KIF18A, ARFGEF1, H4C14, SLC24A1, TBK1, CRIP1, CTSC, POLR2K, PSME3, KLHL31, MAP3K12, SUN5, MRPS14, GPD1, COMT, IMPDH2, NR2F2, USP10, PML, NEU4, RNF34, AGPAT4, METRN, CLN6, SLIT2, IL10, TH, BDKRB2, CARTPT, CPS1, C1QTNF1, KALRN, UGGT2, CTHRC1, MLPH, MAPKAPK3, MTIF2, B3GNT8, ELL3, DNAI2, SYT3, SLC10A6, SERPINB12, RAB5A, MAPK9, NFYB, TLN1, TLL1, FUT9, ZNF207, TUT4, NDUFC2, TNP1, CACNA2D2, LRP6, TRAF6, FMOD, NUDT9, GJA3, SLC25A25, EGFR, MYO1G, KL, ITGB1BP1, BMERB1, ZC3H12A, SLC25A35, ATF1, AFDN, WNT7A, SYNE4, CDHR4, PIK3CA, MESP1, TSGA13, NEFM, ZNF189, IFT140, TNF, MUC1, ORAI1, ITIH3, PRRX1, UCP2, DUSP7, PTGS2, FXN, RPL8, NIPBL, HNRNPK, ADGRG1, GPR173, OR51E2, RAPGEF1, POGZ, LURAP1, RPL27, CHRNB2, SLC34A2, MACF1, DVL3, PYGO2, MAPK13, KCNK9, ALDOC, SBNO2, SLC38A2, GDNF, CAMK2N1, GRIK5, SLC7A2, FLOT1, IL5, ZNHIT6, RPS6KA2, STAT2, FFAR2, KIF24, CARF, RAF1, ECE1, ADM, SIX2, PZP, EDAR, ADGRF5, TFDP1, VCP, IKBKG, PLCB4, CHMP1B, DUSP10, STAT5B, FITM1, ATM, LAMTOR2, PKD2, IRAK1, GPS2, OR2B11, ARID1A, BBS4, H3C7, IQGAP1, CBR4, REST, ARL8A, CORO1B, ACTN2, HYAL1, APOC3, SHANK2, VAX2, ZIC1, AKT1, RAB7A, PSMB6, AKAP6, ITGAV, VPS35, NOTCH1, CARD11, ALDH3A2, PRICKLE1, EDNRA, TRIL, LRRC46, DLX6, NOL3, IRAK2, SLC18A1, ECT2, PTPRO, VPS33A, PLA2G5, GREM1, DLGAP5, ZNF331, GNAI3, PDK2, RAD21, HLA-G, SUMO1, MTNR1A, DCTN2, ACSM2A, SRRT, KCNIP3, PRKCZ, DHX15, CX3CL1, GRM3, CD81, CASP3, HMGCL, TMEM102, SLC8A1, SSTR4, LYST, KHDRBS1, WNT11, USH1G, PRPH2, MCM7, AJUBA, ADRA2A, IPO5, ASIP, MED24, CEBPB, GTF2H4, CBARP, IL2, PTGER3, DIPK2A, HTR2B, KLK15, CRTAC1, PICK1, GNPNAT1, VASP, SLC36A1, DRC1, H4C16, VDAC1, KSR1, SOX15, CTTN, DACT3, ABR, NRIP1, DUSP4, YWHAB, VEGFC, PAXIP1, ABCB4, MSTN, TBX19, CLIC2, CADM2, PDE8A, MPHOSPH6, CD276, DHPS, BHLHE41, CXCL1, SH2D6, OXT, TGFB2, PRKAA2, WNT10B, PYGM, RORA, CPNE6, TLR6, PPM1A, CD58, WBP11, AKT2, GALNT12, PSMC3, ITPR1, KITLG, GTF2F2, DDX1, ATP5MC1, APOA4, FHL2, GPR160, TLR3, SREBF1, ABRA, CDK1, KDM2B, TMBIM6, CHL1, MAGEC2, LPL, TRAPPC6B, GAB1, ATG7, ADAD1, RGS14, ATG2A, CNN1, NR5A1, BEST1, YWHAZ, HLA-DRB4, SPDL1, METTL4, PSMD10, BCKDHA, PTCH1, ANKRD27, PCNP, SLCO2A1, ITGAM, SPINK2, NR3C2, MCM9, IL9, ADGRL1, TCEA1, EYA1, MAPK1, TVP23A, BARD1, DCTN3, ANK2, ADCYAP1R1, CCND2, ATP5PB, KAT2A, REC8, CRH, GRIN1, RAD17, RAP1A, ADGRB1, ST3GAL1, CCL19, HGF, NEDD4L, PDHB, PDPN, ADRB2, MUL1, SYK, LENG9, CCR7, BAP1, RFWD3, SPRR2E, NTN4, PFN3, CCN1, CTDSP2, CITED1, AMFR, EPHA4, DRAXIN, TRAPPC5, PXN, H6PD, ATP1A2, KLF4, DLG1, PPP2R1A, MRM3, H3C11, NAA15, RGS19, N4BP2, GH1, GPR143, SH3RF3, SLC29A2, FOLR1, CDK5RAP2, NMB, BAK1
Column: pone.0200003.s006.txt--Unnamed_162

Genes (911): SCGN, GPLD1, ANKRD11, GUCA2B, SOX17, SAMHD1, MRTFB, CHEK2, TXK, KEAP1, PTK7, CCL21, PTPN4, RNF125, IL33R, PRKCE, NF1, GPR65, NRBP2, WIPF1, CSF3, TET3, RPTOR, ZNF593, MAP7D3, ATXN3, CCL3, SECTM1, GRB2, MTMR4, SELENOP, SCGB1A1, CLCC1, PLD2, KCNA3, GCNT3, MICAL1, RAB3A, ATP1B1, RPS6KA2, PRKDC, S100A8, TLK2, PRPF6, HCLS1, GLRA1, IGFBP2, ABCA1, NDUFA7, SOAT2, CCL26, ADGRV1, ATP6AP1, POU3F2, CPEB1, SFRP2, EPRS1, ISL1, NBN, RHOQ, UBA52, FGF14, CLOCK, PSMD11, FIGNL1, SC5D, NLGN3, HLA-DRB3, SPC25, KLF10, PLA2G6, CPXM1, HSD17B2, CCL4, CYSLTR1, ST3GAL6, RARA, SEMA3E, NRK, SH2B1, TRAF3, CDK2, PLXNB3, DUSP6, ERLIN1, PLA2G1B, COG3, NLRP12, CPT1C, VPS41, FCGR3A, RPL38, GGNBP2, EMD, UBE2K, SLC27A4, RPS19, HAVCR2, BDKRB2, THPO, POLM, WNT11, ORAI2, TRAPPC4, FGF8, MDC1, LIMK2, PSMA5, CYBA, DDIT3, RAB11FIP1, MEFV, RAD51D, SGPL1, ARPC1A, XRCC5, EP400, RELN, CNTF, CPEB3, GPC4, ADSS2, TMEFF2, CYP46A1, WNT5A, RNF31, TOR1B, STOML3, KCNJ4, WDR48, HNRNPF, PSMD6, PPP1CA, PDGFRB, RSPO2, GAPDHS, TSPY4, MTMR2, THEMIS, PPM1G, MSTN, SACM1L, CCR6, CACNB1, UBE2D3, GRIN1, TBC1D14, AKR1C4, PPIF, ATP5PB, AMBRA1, LGR4, RCC2, GGTLC3, GPM6A, UCP2, CTNNA1, PIK3CD, ZFP36L1, SLC8A2, CBS, USP21, ARRB2, IL36B, RPS25, KRT2, HMOX1, L1CAM, MAGT1, BRINP3, NTRK2, FHL1, KCNK15, PTN, CHMP2B, GPS2, GDF7, ERBB4, RAB33B, GNAQ, MAP7, ZNF736, MAD2L1, SLCO3A1, PSMA1, RPL15, BBS2, RPS5, LDLRAP1, GDF3, FOLR1, IL4R, TENM2, RARG, RSPH1, RNASE3, SLC4A5, COX7B, CCR1, ARHGAP22, ZDHHC19, IRF6, OAS1, ORMDL2, SQSTM1, BABAM1, KCNAB1, SULT2A1, ACTG1, COX18, EPDR1, PLPP3, CLDN4, RFFL, KIF3B, USP44, JAK2, FKBP1A, FFAR2, SKI, SHH, ITM2C, TBC1D1, CCP110, PRTFDC1, KIRREL3, RTN4R, HMGN4, MRPS26, PLA2G2D, RAB4B, RAPGEF1, PRM1, ATP5PD, SLAMF6, GPR183, PIK3CG, SLC16A3, KDR, ASPH, PPP1R9A, FCER1A, TBC1D21, OR52M1, PRKACB, H2AX, H4C12, INTS11, TNFSF18, VAV3, PIK3C3, RUNX1, HYAL2, LTB4R2, CCS, KMO, OR52L1, PTGS1, SLCO1B3, CAV1, CTHRC1, CAMK1D, RANBP2, PSMD5, UBE2E1, SCRT1, PPP3CA, IL1RAPL1, SYK, GATA4, DDOST, NME1, RAB8A, SEMA3B, ABCA12, TCAP, TXNDC16, ZRANB3, DIRAS2, LIN7C, DNAJC5, P2RY4, MED30, SIGIRR, CPVL, B3GNT3, MESP1, PABPN1, RNF34, TSPYL4, FES, SPINK8, NDEL1, ABCE1, KITLG, IL27RA, MYO1G, NCK1, TLR3, PFN1, CD40LG, HDLBP, KCNN4, PLAG1, GPR62, MYO1A, ABCA3, CHMP4A, ALKBH1, NOD2, ERCC1, TUBGCP6, VANGL2, PRKAB1, TCP10L, PAEP, GMFB, JUP, ERAP1, KCNJ5, CXCL13, STRADA, MYH10, CCL14, UPRT, OXR1, OR4F21, NNT, EGFR, ATP1A2, EGR1, PCDHAC1, PIGL, SERPINA4, OPRK1, ATP6V1C2, AURKA, POU3F4, RPGR, ELOC, RALBP1, IL20RB, RAB5A, ABHD3, SCN5A, ATP6V0B, NGFR, ADAM8, MAPKAPK5, AFMID, CACNA1H, SIX1, SYT15, ANKRD28, NME3, NODAL, OSBP, BMPR2, TNFRSF1A, CCL25, SYTL3, MAPKAPK2, PRKCA, CARNS1, ENAH, ARHGAP32, SLC16A14, BMPER, PIK3CA, BTK, MAML3, HMGCL, INPP5D, OR2AK2, PALS1, AP1G1, RACK1, EDAR, ID2, PPP1R1C, ECM1, RPS6KA5, KCNQ2, ATP5F1C, ITGA7, ASGR1, AFAP1L2, HDAC2, HDAC4, TFPI2, LMO1, H1-6, DDX5, HSP90AB1, NUP62, SRSF10, GNAT1, MAPK8IP2, NPY1R, PRKAR2A, ACTN2, JAML, ZNF16, HIF1A, CHTOP, ESCO1, EMP2, SNX8, GPER1, PUM2, PTPRO, WDPCP, TNFAIP3, LRAT, NKX2-5, IL18, VEGFC, UBE2L3, RSPO3, INO80, POP5, BATF3, WNT8B, DEFA5, B3GNT9, NECTIN1, SCOC, CHST9, USP39, MYD88, NIP7, TNF, RPLP0, HOXD4, CHMP4B, ACVR2A, CELSR2, RAD50, ATP5F1D, DYNC1I2, NTSR1, SGO1, HMGB1, RANBP3L, HDAC5, DEFB110, FSTL4, DNAH5, SERINC3, HLA-DRB4, MCU, PLEKHG1, GOLGA7, SMAD3, SCG5, DHFR2, ACACB, ZWILCH, EWSR1, HBA2, MAFK, CDH2, GTF2A2, SOS1, IRS2, CACNA1G, ALG10, PDP1, ZNF703, SMC6, GRIK5, AGER, CHST3, TLE5, CEP295, LRP6, BARX2, TRPV1, ATP8A2, RBL1, GPRASP3, MRPL35, ALOX15B, RNF6, SPAST, VPS25, DVL2, AKT1, DDX39A, GPR83, FGFR3, H3C10, RASGRP1, VGF, CELSR3, SUOX, PML, STX17, EDN3, CRH, CRY2, SOCS6, RYR2, MACROH2A1, MTDH, ARPC1B, SEMA4F, NCOA1, ZSCAN32, HIVEP1, NEU1, GLCE, NTRK3, FOXE1, REEP1, GK2, IFNA5, TRAPPC2, HGF, BST2, UBE2B, AHCYL1, GNG11, SRC, ATG9B, CCL19, LARS2, CENPL, ERMP1, MRC1, RMND1, PRDM13, NOTCH1, FXN, FZD7, TRPM5, PPOX, TUBB, WNT3A, NUCLEOLIN, AARSD1, DEFB1, GRM2, PLCE1, PTK2B, F2, HTR6, MAGEE1, SOX9, TMF1, STIL, KDM6B, FKBP1B, PGK1, HMGA2, H3C7, SULF2, SLC6A1, IL17F, FAF1, CD109, ATP13A2, NT5C3B, PSMB3, PRKAR2B, ST8SIA5, NCAPD3, CNOT6L, MYH3, NLRP3, PWP2, LHX1, SHC3, GRIN2B, RORA, OR6C3, ST6GALNAC2, SPTSSB, BDKRB1, BACH1, DCLRE1A, AADAT, TMSB4X, TRIB3, DAB1, TMEM192, SCN1B, UBE2C, G6PD, CXCL10, ANO10, HPN, CLDN5, SEMA3C, ABL1, DPP4, SYNJ1, EPB41L5, TBC1D32, MS4A1, TNNI1, SLC8A3, CRYL1, ADIPOQ, CASP6, LRRN3, FGF10, COL4A3, MALT1, GNAO1, PRKAG2, PYDC1, CHD3, PRMT7, CHP2, SLC8B1, CNPY3, MBD3, WIZ, PCNA, RAB11FIP2, PKIA, FRG1, MYPOP, SRSF5, DCSTAMP, ATP7A, HPS6, NOS2, SFRP1, TGFB1, PPARD, ETNPPL, RABIF, GBX2, LRRTM1, NPTN, RIC3, THOC2, ADCYAP1R1, S1PR1, ADAR, CAPN2, AKAP8L, IFNK, TACSTD2, PDX1, DDN, ZDHHC22, LYN, TMT1A, TFAP4, IFNL2, ADRA1B, INHBA, PALM, RAPGEF6, SLC26A3, MAP2K1, PLSCR4, CLIC5, WFDC3, MTNR1B, UHMK1, MDM2, KCNH5, USP37, TCF7, PPP1R1A, GPRC6A, SSTR5, EFNA5, PXN, DOP1B, DLL1, RAG2, DMXL2, MAP1LC3C, SEMA3A, SERPINF2, PTPN6, NRP1, RND3, XBP1, BUB1, DGAT2, TRIM25, PRSS37, SHANK3, SLC1A5, KCNE1, RPL27, MLH1, BMP7, SIRT2, PHF7, LIF, BUB1B, BCKDHB, MMAA, BBS4, FGFR2, IL15, H3C15, ACE, PRKACA, CANX, FBXW11, KDSR, GPR75, NLRC4, CD300A, GABBR1, ZNF580, RAD54B, MAGI2, MKS1, PUM1, MME, TIMM44, RELA, CSNK1A1, IL36R, ANXA1, CTNNA2, DNM3, TRIQK, ARHGEF2, CACNA1B, TCF15, ADGRB1, PDGFD, SLC39A4, POM121C, FANCL, GLUD1, ANGPT2, BCAM, IL2RA, ERCC6L, APOA1, PRSS12, TRAPPC8, DRD5, FBXO6, UPP1, PHLDB2, ACSL3, ECE2, PCSK1, RAD51C, SORBS1, CUL4B, RDX, WDR19, SEL1L, ITSN1, NUP85, PRKCQ, RNF113B, MBD3L1, KIF17, OR6X1, STC2, TNFSF13B, ATP1B3, P2RX7, PQBP1, PINK1, CTSB, TNIP3, ROBO2, SEMA4G, PSMA4, HRH1, AGPAT1, G6PC1, WT1, TRIM28, KIT, SDF2, ZC3HAV1, CPSF2, BAMBI, SPATA7, MAFF, IDH1, RNF220, OSBPL1A, TAP2, VPS33A, RPS6KA3, NEDD4, ITGA6, PROK2, ZDHHC17, SLC25A25, TAF1, NCOR1, APAF1, MICAL2, AVPR2, OPTC, GTPBP4, SNF8, VCAN, CLPX, KCNK17, IFT140, BMP1, CXCR5, WASF3, CNN1, GABARAPL1, FGF7, TNFRSF18, GSN, TTC7B, CTNNB1, TLR4, PLRG1, ZMYND10, CEP72, BMP4, VDAC2, ABLIM3, MAP3K7, ACAP1, KMT2E, TFIP11, HCN4, LITAF, LIPC, AKAP7, APLP1, SCN3A, STOM, COX7B2, RPL24, APOB, TSSK6, TIMP1, ASCL1, CRHR2, CTDSP2, TAP1, OVOL2, COL15A1, SOCS2, LMCD1, BCL2L1, NR4A2, CACNG2, EIF4ENIF1, BRAF, PROK1, TAL2, USP49, CCNH, HLA-DRB5, SPIN2B, NPFFR1, GRPEL2, MT3, PPP1R3E, CHAF1A, EGR4, ARF1, TERB1, FOSL1, DDB1, EIF2B2, SLC30A5, PIK3CB, CASP4, POLR2D, EHD3, SRR, POLE2, AGRP, MPG, NLK, TTLL3, PPP3R1, CD36, BAG4, PEX26, PARP1, HDAC3, FKBP4, ACSF3, NDUFV2, CLIC1, CBFA2T2, GPR137B, CASP3, LEP, ESR2, ADARB1, KIF4B, ALDOB, ADAMTSL3, TDO2, CXCL3, IL1A, PCNP, KIFC3, PRDX2, INPP5E, PARVG, PNPLA3
Column: pone.0200003.s006.txt--Unnamed_163

Genes (929): STYX, MMP7, UTP4, RP1L1, ELOVL6, AMIGO1, PRKCD, PIK3CA, SLC26A8, SLC23A2, EFNA5, CRYM, H2BC17, UGT1A8, SSNA1, PLA2G1B, NTRK1, C3, RAD21L1, NR0B1, SH2B1, MMP8, PELI1, HLA-DRB4, GCG, MAN2A1, USP17L2, F2R, CCL3, HBZ, GAS6, HSPA4L, ATIC, CDC5L, C5, KCNIP2, SPAG1, RASGEF1C, RPL39, CAV3, FABP4, GSS, RPRD1B, FSHR, NAA35, ATF7, HOXD13, FA2H, PMVK, CA14, CLEC4M, EGLN2, CHD4, SLC39A12, LRRK2, FIS1, HES1, SIGMAR1, KMT2A, PIK3R2, GJA1, SOS1, HEG1, FYN, PTEN, NUDT7, MKKS, PARP1, RABGGTB, SLC20A1, CEMIP, NRG1, RGS18, L3MBTL1, FOXD1, TERF2IP, BSG, GSK3A, AREG, PHF8, BTN3A2, SLC9A2, AGRN, JDP2, SMAD4, KLF4, DAPK2, DAZ3, SNCA, CDC14A, CCNT1, OR7D4, RAB40A, NDUFA13, PRDM13, HDAC6, ALDOA, ATP6V1F, KCNJ16, JAKMIP1, PDX1, NAT9, ATP6V0D2, KIF22, FLNC, EPS8L1, NOTCH1, SLC9A1, CNOT3, NOB1, NHERF2, PHOSPHO1, ARHGAP4, MAPK8, DEK, EIF4A3, NEUROG1, STRC, PRKCE, OR2A5, TRAF2, DOC2B, SOCS3, DYNC1LI1, WNT3A, STK32B, SASH3, TSC1, IL17RA, POP1, HOXD10, DERL3, EIF2AK2, HTRA2, ERRFI1, G0S2, MSX2, STAT3, SLC32A1, GPS1, XCR1, EIF2B2, IPO4, TMBIM6, UCN, PAN3, SPATA7, FUT7, NPLOC4, OR5C1, ABLIM1, DES, KAT5, CITED2, TAP1, C4BPA, TMEM120B, MED11, NSMF, CARD11, GRHL2, NDNF, CD8B, DPM1, KIF1A, CCDC88C, KIFAP3, LIG4, GCN1, WASHC1, RNASE2, NEUROD1, LAMTOR2, ATXN1L, LHFPL5, CHRFAM7A, AKR1B1, FN1, RNASE9, DVL3, SKA1, APC, ARL13B, MRI1, PAX6, POLE, FAU, TADA3, WNT10B, CYP1A2, OBSCN, RTRAF, TIAM1, IFITM5, CXCL2, TPX2, NFKBIB, ACER3, FSCN1, JAK2, ACIN1, HPSE2, TGFBR3, DUOX2, PPP1R13L, GAA, SHC1, SLC1A1, GRB2, PIP4K2C, CNGA2, C5AR2, DYNC2LI1, ADCY5, HGD, ADRA1A, ANG, HCRT, EEPD1, KLRK1, MAP2K2, TGFB1, ABCC11, SDF2, EDNRA, CYP4F8, RPS6KB2, RELN, COL27A1, NF1, H4C13, SH3KBP1, ERN1, CCK, MICAL2, COPZ1, RTN4R, APP, DYNLL2, CD14, FZR1, ARRB2, SLC25A37, THBS1, CD209, PIK3C3, CST6, SYT7, ZC3H8, IPO5, SKP1, EGFR, HLA-DRB5, CNOT12, FOXP2, AQP1, RAB8B, RAB3A, CAPN14, NF2, WAC, SLC2A8, OR9I1, SLC6A20, SYS1, CCR7, TK1, NDRG4, CX3CL1, MTF2, SPNS1, RBM15B, IFT57, MYL6B, ACVR1, GNB1L, GNL1, ANK2, CBLL1, ART4, ADAMTS12, CLIC1, PLEKHA1, GFM1, DSN1, P2RY2, SMARCAD1, UBE2R2, NHERF1, PPIF, BCL11B, STON2, ASH2L, USP39, TFIP11, EFR3B, WDFY3, KCNB2, PLA2G2F, NFKBID, NQO1, BAG2, CSNK1D, PDE6C, FFAR1, TULP1, BMP7, HNRNPC, LCE2A, PFKFB2, ZW10, STXBP1, LAMC2, UGCG, SDHC, TBCK, GPATCH2, SRRM4, RNPEPL1, NLGN4X, LDLR, LAMA5, TBPL2, KLK5, MAPK14, TNRC6C, DEFB1, RGPD4, GNB1, MYLK3, HABP2, FGF20, KCNG2, NSMCE2, IMP4, GPC4, PLEKHA8, RPS3, PHACTR3, PITX2, CPNE1, STAT6, TBX5, ALG10, SOCS1, MDH2, PDCD6IP, TRIM35, PML, RPL8, NEUROG3, FOXS1, ATP2A1, TULP3, GSR, TBXA2R, TEX101, THAP9, ATP1A1, C4B, RGN, GRHL3, S100A9, DEGS2, DENND1A, PIM1, PSMC3, TBCE, CSF1, PHB2, CCNA2, SYT9, EVC, XBP1, PIK3CD, WFS1, RAB35, TFDP1, SPAST, ARC, CYP4Z1, PTPRK, MAJIN, MDM2, KCNA6, FRYL, STK3, PAK3, SRSF7, BCL2, USP44, UBE2C, HADH, PRKACA, OR52B6, KCNQ1, YY1, KRTAP19-8, NRTN, SOX18, SMDT1, DAGLA, ENDOG, ACADL, CLTRN, MRAP2, PKIG, KIT, ADSL, RETREG1, SLPI, MRPS9, CLASP2, HEXA, CADM1, TMEM250, GMPPB, DEF6, SEC16B, CCDC141, PLA2G10, SIRT1, PPIL3, SLC43A1, WWC3, WNT9A, ELOB, ARHGEF40, FGF2, GK, PORCN, MDM4, MEF2A, RPA3, FFAR4, RPS27A, ITGAV, SOX11, DAB2IP, CENPH, CPB2, TOE1, MPV17, ATCAY, CASP3, RSPO2, SLC25A13, TFF1, MAGI2, RAC2, YWHAG, RNH1, PRKAR1A, CA2, SLC8A1, SPRED2, TAPBP, NRXN1, MTRR, APOA1, PSAPL1, APLF, MTNR1B, SYT3, PCDHGA2, ASPRV1, SYK, POU4F2, MTA1, ROBO1, RPE, TMEM100, DPP4, PIN1, KLF11, SEMA3D, MRPL32, ADAM15, NMNAT3, EIF2S1, ONECUT2, CRHR2, GOPC, PKN2, SMC3, RASA3, LLGL1, ATP5F1B, ITGB7, SMO, RPL17, MRPS17, CNTNAP4, JUP, TOX3, PSMA6, SKOR1, EGR1, ANKRD28, KEL, MBOAT7, MAGEA2B, ZP3, UBA52, IL4, DUSP18, RPS6KA2, CANX, SENP1, IL25, CALCA, HMGCR, LYN, STAT1, HDAC2, KCNMA1, AAMP, FGF6, ZNF280B, CD34, TRPM7, KRT82, PRC1, STK11, GPR37L1, FUT1, SLC4A10, DIO3, PYCARD, SCN3B, HLA-A, CTU2, SLC2A4, SEMA4C, JAZF1, FGFR4, BARHL1, DIABLO, MCIDAS, FGF3, ATP8B2, WDR45B, CSF2RB, ECT2, FBXO8, EGLN3, SHTN1, HDC, AQP4, NPFF, ATP2B1, PTK2B, SIPA1L3, SLC10A2, PSME4, KCNK3, CACNB2, RNF166, CRADD, FUOM, HSP90AA1, TXN2, FBXO11, TEAD4, MED1, TG, STX18, MRPS27, MSH2, GLUD1, GABARAP, RNF14, RBM18, SRCIN1, GOSR2, CCL24, GRM1, WDR59, OR8B8, AGT, MIS12, HLA-DRB3, RPS26, AKT1, SLC6A15, IFNA16, GSTM4, ZDHHC22, SLC30A1, ACOX1, NT5C1B, CDHR2, SMTNL1, BRIP1, PSMA5, FURIN, RNASEH2A, CHD8, CHRNB2, RPS20, PPP1R12A, MKNK2, SYT16, MACIR, CRHR1, CARD8, CACNA2D1, ATP6V1G1, PDLIM5, LIMD1, CLIC4, HP, CDC42EP4, ARG1, PTPN1, NFKBIA, NDUFS1, EPHA3, CDK1, SPRED1, CCDC80, KCNJ4, RFLNB, FGF4, TRIM31, USP1, BMP4, DNM1, GABBR2, ARRB1, AACS, VAMP4, MAGOH, CEBPB, CHRNA7, AGO2, BTG1, LAMB1, GPER1, MAPK1, PSME1, CXCL10, NMB, ARF4, SIRT4, TIE1, CGAS, PRM3, JPH2, DEAF1, ARFRP1, SMPD1, PPARGC1A, TRDN, RC3H2, SRI, SRSF6, FGF17, YWHAH, CXCR5, ATG5, DCAF5, DUSP7, STRA8, DLG1, NR0B2, SURF1, KCNQ3, KIF4B, MCM3, MAEL, PRDM11, MUL1, PTPN14, KLHDC3, UBE2V1, MYRIP, CLN3, XCL2, APOE, NHLH2, MYH14, LPIN3, HEMK2, NECTIN3, LMAN1L, H2AP, RFX3, REN, HSD17B4, SETX, CHST11, PCK2, HEPACAM2, GTF2I, STC1, PTPRC, CAP1, RALY, APOC2, DYRK4, BCL11A, GAL, GABRA1, DDX55, ISL1, BBOX1, PNP, OR51E2, SOX10, EZR, UCK2, C4A, GCLM, MAD1L1, RIPK2, RPL29, CIITA, RICTOR, SNX4, GNAQ, SIRT2, ATG2B, PPEF2, CD46, MAP3K4, PSMD12, POU4F3, PTTG1IP, ASPH, BRK1, P2RY12, ALOX5AP, AGPAT1, SSR1, SLC5A6, COX6A1, PPARG, PYDC1, DCAF1, MNS1, CBLC, PLN, ACOT11, CUX1, IL12RB1, TBC1D32, NCOR1, ATOX1, SLC11A2, AFP, SPAG9, BRS3, SORBS3, ARNT, WDR19, GLP1R, ITPK1, H4C16, DLL4, PLPP3, ANAPC10, VDR, SAT1, ARL1, ACTR3B, NOD2, FGF14, HCK, FOXH1, PIKFYVE, ZPR1, GADD45B, SLC1A6, IL12A, ZNF416, HIF3A, FOXI1, THRA, ASPM, IGLL1, CCR2, AURKA, FH, UBE2L3, CD81, SERPINB13, APC2, CENPV, PIK3CG, ARNT2, HIF1A, MAP3K12, EPHA4, NR1H3, ENG, PRSS41, ACSL3, CDY1, PPP5C, PSMB10, CHEK1, RBBP4, USP47, MALT1, FBXO21, LILRB2, GDF6, KRT3, TACR3, NDN, NDUFA2, DLGAP2, IL36G, RHOA, NOS3, DUSP19, HTR2B, FXN, GHRL, GPR34, VPS13C, FGF23, SOX9, HTR3A, UBE2N, MET, TNF, TNFSF11, CACNA1A, CALN1, KCNA1, TRIM72, FEZ1, HGF, NLRP3, SYT6, HAMP, SPTLC1, DKC1, CD47, LPAR1, HLA-DMA, C1orf210, VANGL2, TNMD, USP17L3, CDKN1A, ESR2, SNRPN, TIMM9, FUCA1, GBA2, PPP1R2B, MTOR, DAO, MYOD1, TPP1, RNF133, CTNNA2, ADAR, MAP10, INSR, RFWD3, RPS6KA3, CEBPA, CHAF1B, RAF1, SLC16A9, PROX1, RNASE10, TUBG2, DCTN1, TREM2, B2M, SLC17A7, LALBA, OR7C2, VEGFC, TBC1D24, ACAN, ENPEP, LPAR3, XCL1, GRB10, ZNF750, CNP, BCAR1, BAK1, DMD, CCM2, EGF, RPS16, NKX2-5, GFI1, F10, PEX6, GNG12, SPTB, PANX1, SLC6A7, FSCN3, MID1, MICOS10, TAF1B, RABIF, SWAP70, WNT5A, DISP3, FGF21, RBCK1, AP2M1, GHRH, TMOD3, FER, MTAP, KDM8, LPIN2, PCP4, HAUS1, MAPK3, CYP39A1, DHX36, PFN2, PRKAA1, PAM16, MYH10, GATA4, RCVRN
Column: pone.0200003.s006.txt--Unnamed_164

Genes (920): SETD1A, PRICKLE2, WWTR1, ILDR2, KCNA1, SFRP1, MTCH2, FEZF2, CDC26, BDH1, CDKN2A, POLR2I, STING1, NDNF, KLHDC7B, APIP, PSMD8, RAPSN, DNAH1, USP29, XCL2, FMN1, LPL, SCYL1, SNX11, CYP2R1, BIK, H2BC17, GET3, RPS20, IMPG2, RBBP7, IRF3, GLP2R, NDUFS4, OVOL2, CCND2, IKZF2, NSDHL, ACER2, AFDN, AQP2, HOXA5, LRRC26, OXT, DOLPP1, AP3B1, RPL23, NFIX, RXRB, GNB5, APP, NMBR, SYT16, PAPPA, HOXB4, FGF10, MUC12, CDKN1A, PRKAG3, CPNE5, PDHA2, GREM1, HIF1A, ASMT, RPP25, HYAL2, HPN, THEM5, ALKBH5, AQP1, EPHA3, ITGA1, MAP3K10, DNMT1, DAP3, CHP2, PAIP2, PEX16, SERPINA12, TRPM4, MAD1L1, FURIN, C1QTNF3, LIMD2, CASP2, ITGA6, RPA3, CHEK2, IGLL1, CEACAM1, GNB2, ZNF66, ERAP2, HEG1, GH1, B4GALNT1, KCNMB2, LAMP1, MYOF, AXL, UCN, CX3CR1, IFNA16, NAGS, ADSL, KRTAP27-1, MED25, SMAD3, KLF6, BAZ1B, PGAM5, KLHL22, TREX1, PDGFD, PAK1, PAX8, FLT3LG, SLITRK6, MAP6D1, SPTA1, C3AR1, GAPDH, ADCY1, SEMA3C, SLC31A2, CORO1B, RAB27A, FRS2, SMARCD3, RNF217, MPPE1, BECN1, PTPN21, DSC2, PPM1B, LAT, MMS22L, WNT3, ITGB2, ASPM, TNF, MYF5, DBH, HYAL1, PAK2, GRHPR, MAP10, GNPAT, IFNA2, GNAI2, ATP6V0B, HLA-DRB5, CCL5, RPS27A, LEP, NR2F2, THY1, SUCLG1, CDH13, ZNF446, METTL25B, ACTR2, MYO10, HES3, GSTP1, PPIH, DAXX, FGF1, ENPP2, HSPG2, DYNC2LI1, ERCC3, PTH, FN1, PLA2G10, SOS1, TPI1, RANGAP1, DHFR2, NPTN, PSMC6, COL4A3, EMP1, RET, DCTN1, PKD2, HLA-B, MAP3K7, EID2, SLC26A9, FGB, RGS2, ELOA, PPT1, C18orf32, TRPV1, RAB3GAP1, SMC1A, FGFRL1, STK11, TTF2, WFS1, TMEM64, NUP93, TACSTD2, HYAL4, SUV39H2, FRMPD2, LRRK2, HSH2D, CDK1, CENPL, MEF2C, TSGA10, PPP1R15A, JPH4, AP2S1, AKR1C4, HBEGF, GRIN1, PIK3C2B, KLF3, RAB11A, SLC4A5, FAS, DDX1, TYRO3, CNGB1, NEMP1, ERBB3, ACTN2, STRA6, RNF138, PKP2, BABAM1, RELT, TRPC4AP, AWAT2, ANKFY1, CPT2, STAR, PPP1R27, SCPEP1, WNT4, MAFF, PARP1, HDGF, SLCO1B1, SIX4, FLVCR1, CD2BP2, ALG2, SLC15A4, PRIMA1, NCOA1, MRPS16, ATP2C2, ATP6V0A4, DDX3X, HMGCS1, GNAT1, FSTL3, AGTPBP1, PTPN5, PDE6H, BAIAP2L2, TRAF6, OSBPL8, IL3, CASP8, CDC73, RNF114, DDX20, PRKCQ, GSN, PTK2B, ADAM21, TLR9, SLC25A43, SURF4, ICMT, KLK8, BFSP1, CYP11B1, BIRC5, TCIM, MYOG, ARPC5, YWHAB, PLA2G2D, KIT, ICOS, VGLL2, CES1, PPP5C, MSH6, DVL1, PSME4, B4GALT3, PLK2, LAMP3, RPE, UBE2V2, PRRX1, ARL4C, ATF5, FYN, RXFP1, ORAI3, METTL18, NPHP1, BARX1, KCNS1, IFT81, SLC19A1, DHX9, KLK1, RGS19, ATP1B2, HSPA1A, ERC1, SH3GL2, CNGA2, PTGS2, ANXA11, HERC4, EDN2, KMO, SLC7A10, FARS2, RPL18, ORM1, CD34, P2RY2, MEAF6, TPR, AOC2, STX2, C2CD4B, UGT1A8, FTCDNL1, TRIM63, CCL26, ANK2, LILRB1, ABCC2, FADD, TMEM214, MLH1, RPL32, OLFM4, BRCA1, IFNG, NDUFB11, DLG5, KDR, HLA-DQB2, ESPL1, MST1R, AKR1B10, H3C2, LCN1, SLC9A8, SLC25A2, TGFA, PRKN, BAK1, MYO5A, IFNA5, FBXW7, POLB, ADAMTS1, FAM3D, MSH2, UBE2T, GSDMD, CLASP2, TTLL1, ANO6, GATAD2A, TGFB1, PHACTR4, KCNK1, GRB10, PSMB7, SPTBN1, RPL9, NEUROG1, PSMD2, APBB1, SNF8, CAV3, ULK1, ACTN4, NOL3, LMCD1, SP4, SLC16A9, EP400, BNIP3, UQCRQ, DCN, JAKMIP2, OR5M9, COL6A1, EXOSC1, HOMER1, RSPO2, LUM, ACTN1, CD36, OR4C15, PPP2R1A, ITIH5, TNK2, CCNC, PGAP3, HCFC1, CPLX3, STK25, DDX51, RNF122, STX1A, BCAS3, RNF8, MAML1, KRT18, NEFL, CENPT, LRP8, DEFB108B, PPP1R10, FLRT2, CFB, AGER, PAH, ZPR1, CUL2, TSPAN6, SLC9A5, GNB1, PARD6B, PI15, BUD31, EIF5AL1, DOC2B, NUP155, CILK1, RTN4RL1, HCRTR1, UROS, NKX6-1, GOLPH3, CACNA1E, CSTA, ZNF675, DHX29, TESC, PFKFB2, H3C1, NMUR1, MBL2, KMT5C, CLEC4G, ITCH, TBC1D2, BHMT, NDRG1, CBX2, NDUFB5, TLR7, TPD52L1, HYCC1, MTDH, TXNDC2, HES5, MAP2K3, SNX17, GRPR, SLC1A3, PARP4, LGI1, TNKS, PCSK5, AURKA, WASF3, DPAGT1, KIF9, XAB2, TRIM32, RGS14, APOB, WNT16, ANTXR2, OR9G9, GIPC1, BCL10, ZFPM2, PSMD12, HNRNPU, BSN, RPL27, FGF18, RPS10, AKT1, TOR1A, CPNE1, NEUROG3, ZEB1, CDCA5, TRMT10A, BEX3, PABPC1, RAC1, ARFGEF1, HMGCR, HSP90AA1, TREM1, SCN9A, CNOT6L, NTF4, CALM3, SNX3, NMNAT3, ETV2, FGF4, CATSPER3, CDK5RAP3, FGFBP1, PDE6B, EIF3A, AMER1, SIK1, FNTA, NCK1, POLR3D, RGN, ADCY5, HLA-DQA1, HSP90AB1, ITGA5, DUSP16, WHAMM, ELL3, TKFC, PLPPR3, LYN, CD81, MAPK8IP3, CLEC7A, DNAJA1, TNFSF4, RHOA, PCGF2, FMNL1, SLC22A3, PF4, CPS1, AGO4, PIK3R1, GZMB, GCKR, SLC30A8, PSMA2, SCN3A, ROCK2, ROM1, ARNT2, FGF9, NCOR2, SNAPIN, NOG, TGFBR1, OR10A2, OTC, GAS2L1, OMG, GRIN2C, RSL24D1, GAD2, ASTL, EGR1, SMAGP, RNPEP, CCL8, RYR3, NDRG4, PSMA6, HACD2, AVPR1B, ATP6V0D2, TWIST1, SLC26A5, GAPVD1, PIK3CA, KIF16B, ITGAX, GABBR1, GRB2, MRTFA, CCDC40, FOXO3, PRODH, PLXNB1, SRSF2, PCM1, S1PR3, SLC33A2, ADD3, TF, ITGB4, INSR, NEIL1, PDZD7, TMEM123, PLXNA1, MYOD1, MCRS1, ITGAV, RNASET2, SLC16A4, GTF2F2, PDLIM7, BOP1, CENPO, VEGFA, CYB5R2, TRA2B, CCNE2, IFT27, H3C10, NDUFS1, TGM3, UBA52, LAMA2, SRR, RAB5A, LRRC10, PTGS1, PHKB, SENP1, CPT1B, SH3TC2, NOS1, SLC25A17, KEL, NUCLEOLIN, LAMP5, OR1G1, NDUFA10, BDKRB2, CORO1A, CAMK2B, KIF13A, RTN4, F2RL2, TRIM28, JAML, BARD1, TRIM26, PRKAR1B, ZHX3, PRCP, GPX1, CST7, NIPBL, DNM1, RNF212, RPS29, TRUB1, APBB1IP, GALR2, TPM1, IFT80, SLC5A3, ABL1, SIPA1L1, ALDH1A2, EXOC2, RPL37A, MYH8, PCNA, ACACA, CIB4, CACNA1H, ATG4C, ATP2A2, HRG, HS6ST1, PSMD13, HOXD8, AGBL5, LZTS1, RTCB, CLDN4, TAB1, HPS3, AGT, CAMK2D, FBXO7, SLC28A1, OBSCN, FKBP1A, BMP7, B3GNT3, PLSCR1, TBC1D9, HEXB, NSD2, CDK2, PMPCB, SETMAR, TPM2, BCL2, PRKD2, IL2, DCUN1D3, CCDC88A, ETS1, JARID2, HDAC2, ATAD2, ADAR, SMAD2, PIKFYVE, LBX1, CHRNB2, P2RY12, PRKACB, MYOC, NLRP12, CSRNP3, PHF5A, TRIB2, S100A6, EIF3E, KDM1A, COX6B1, SLC8A3, ROBO2, FABP5, PSEN1, ARF6, CCSAP, PLOD2, GPR183, MDM4, DUSP1, CNST, CNOT1, KCNJ9, COX7B, JAGN1, PIH1D1, LTA, RPS17, SLC6A19, BSX, MRPL21, VDR, PTPRO, P2RX4, ARL13B, SV2C, RIN3, TNFSF11, NTRK2, CREBBP, GPER1, BBS7, FZD10, UQCRHL, HOXB6, GPR68, AP1M1, XCL1, RUNX2, PPP6R3, SHH, EIF4A3, IL17RB, ANAPC4, B4GALT7, SPATA22, UBXN1, APOA2, MIER1, SNX9, NSUN4, SYNE1, SERINC5, PDGFRB, FGF13, SLC17A2, AHI1, PEAK1, NACC2, SLC5A12, AADAT, CHI3L1, HTT, BCR, AHSG, GIPR, P2RX2, EPHA4, KIDINS220, ACLY, AXIN1, NEMP2, TTC7B, KRT9, IQGAP3, PRKACA, RBBP4, ITGB1, SLC34A1, CHRNA1, WFDC3, DENND6B, CTSH, HRAS, PHYH, PPARG, RB1, CKAP5, RNF169, ELK1, CXADR, CRTAP, HOXA2, SPRY1, NKX6-2, FMN2, SYTL1, CACNB3, EIF3D, H4C16, GPR65, PHF23, ATR, IL6ST, SMAD1, EDN1, HFM1, TNR, RPL41, KATNAL2, MKS1, C9, ADH4, NOAZFP, CDH1, SASH3, PIK3C3, MTR, ATP6V1A, RBBP8, SKP2, TARBP1, PELI1, PTCH1, TAS2R16, CFL1, AP1G1, MDM2, TAS2R46, PIK3R6, ITM2B, SELENOS, PFKFB3, MC1R, VAPB, PHF2, CEP43, ZP2, BCL11B, BUB3, EIF4H, PRKCD, FMOD, SLC6A9, TKT, SCAMP2, TBC1D9B, CENPV, PREX1, PRELID3A, EPO, ALOX15, KATNB1, BMPR1B, SHROOM2, GALNT14, HES1, NDUFS5, ST3GAL4, CD200, SRRM1, VCP, VTI1A, GCH1, VPS4A, H4C6, NET1, SLC5A7, AK1, NAA30, PPM1D, ACOT4, P2RX3, GMPR2, SYT13, OR8K5, PXN, SLIT2, TBX5, LPAR3, OR10A3
Column: pone.0200003.s006.txt--Unnamed_165

Paper: PMC6049916 (part 57 of 145)
